Gene lists read by software from the paper's tables and supplementary files (Rummagene). Names were converted to human gene symbols, whatever the organism studied; row order is not kept.

Genes (6): JAK2 STAT3 IL6R JAK1 TYK2 GAPDH
Column: jci-134-177932-s031.pdf-12-Unnamed_0

Genes (6): IL6ST WTAP JAK1 GAPDH IL6R JAK2
Column: jci-134-177932-s031.pdf-21-Unnamed_1

Genes (5): IL6R GAPDH IL6ST YTHDF3 WTAP
Column: jci-134-177932-s031.pdf-22-Unnamed_2

Paper: PMC11245160
